Source: Rummagene, which extracts columns of genes from supplementary tables. Genes are given as human symbols even where the study used another organism, and not in the table's order.

Genes (36): CCL11, TNFSF10, CCL4, TNFSF12, IL7, IL6, VEGFA, IL18, HGF, LTA, IL17F, IL17C, CSF1, OLR1, TGFA, CXCL9, IL17A, IL33, IL1B, CXCL8, TNF, IL15, CXCL12, CXCL11, MMP12, CSF3, CCL3, CCL2, CXCL10, OSM, CCL8, EGF, MMP1, FLT3LG, CCL19, CCL13
Column: 41467_2024_54289_MOESM4_ESM.xlsx-Figure_5-Fig_5A_and_5C

Paper: PMC11564874
